Paper: PMC2430197 (part 3 of 3)
Gene lists read by software from the paper's tables and supplementary files (Rummagene). Names were converted to human gene symbols, whatever the organism studied; row order is not kept.

Column: 1471-2172-9-24-S2.xls-1476_upregulated-Common_Name
Caption: in THP-1 cells exposed to LPS. Of these 3,968 genes, 1,345 were upregulated and **2**  Additional file 22921 genes regulate in heat shocked thp1 cells.xls, list of genes regulated in response to heat shock alone  Click here for file
Genes (830): ABAT, ABHD3, ABTB2, ACBD3, ACSL1, ACTRT3, ACVR2A, ADGRG6, ADM, ADNP2, ADORA2A, AFAP1, AHCTF1, AHSA1, AKAP12, ALAS1, ALDH1A2, ALDH8A1, ALDOC, ALK, ALKBH1, AMY1A, ANKH, ANKIB1, ANKRD11, ANKRD37, ANKS1A, ANO1, ANXA1, AP4B1, APBA3, APP, APTX, ARF1, ARG2, ARHGAP15, ARHGAP21, ARHGAP24, ARHGAP42, ARHGAP5, ARHGEF7, ARK2N, ARPC5L, ARRDC3, ARX, ASCC3, ASGR2, ATF3, ATF7IP2, ATG5, ATOSA, ATP11A, ATP1B3, ATP2C1, ATP9A, B3GNT5, BABAM2, BAG2, BAG3, BAMBI, BAZ2A, BCAS2, BCL10, BCL2A1, BEND3, BEND4, BEX4, BMS1, BNIP1, BNIP3L, BRAP, BRF2, BRWD3, BSDC1, BST2, BTG1, BTG3, C17orf67, C1orf52, C1orf56, C2orf42, CABIN1, CACNA1G, CACYBP, CAMTA1, CAP2, CAPN1, CAPRIN2, CARS1, CASP1, CASP4, CASP5, CASP7, CBX4, CCAR2, CCDC117, CCDC127, CCDC50, CCDC59, CCDC88C, CCL20, CCL3, CCL4, CCT2, CCT5, CCT6A, CCT8, CD300LB, CD53, CD6, CDC37, CDC42EP3, CDC42EP4, CDK13, CDK3, CDKL3, CDKN1C, CDR2L, CDS1, CENPQ, CEP120, CEP126, CFAP53, CGAS, CHORDC1, CHRNA5, CIDEC, CILK1, CKS2, CLEC2B, CLGN, CLIC2, CLK1, CLN8, CLU, CMYA5, CNDP2, CNPY2, CNR1, COG3, COL1A1, COL26A1, COL2A1, COL4A4, COL9A2, COPA, COPB2, COPS7B, COPS8, CPEB4, CRISPLD2, CRTAM, CRYAB, CSNK1A1, CSNK1D, CSNK2A2, CSRNP2, CSRP2, CTH, CTNNAL1, CUX1, CWC25, CWF19L2, CXADR, CXCL6, CXCL8, CYLD, CYP39A1, DAAM1, DAPK1, DBP, DCLRE1B, DCP1A, DCUN1D2, DDIT4, DDX3Y, DEDD2, DGKE, DHDH, DHX29, DHX57, DIRAS1, DISC1, DIXDC1, DLC1, DLL1, DLX2, DMXL1, DNAJA1, DNAJA4, DNAJB1, DNAJB4, DNAJB6, DNAJB9, DNAJC3, DNAJC7, DNHD1, DNMT3B, DNTTIP2, DOK2, DOP1B, DPYS, DUSP1, DUSP10, DUSP4, DUSP5, DUSP8, EAF1, EFEMP1, EFNB2, EIF1, EIF1AY, EIF2S2, EIF5, ELOVL5, ELP4, EML5, EN2, EPB41L2, EPCAM, EPG5, ERAP2, ERICH3, ERO1B, ERRFI1, ESS2, FAM110B, FAM13A, FAM199X, FAR2, FBLN5, FBXL14, FBXO28, FBXO32, FCMR, FGFR1, FICD, FIP1L1, FKBP4, FLT1, FMR1, FMR1NB, FNDC1, FOSB, FOXF1, FOXF2, FOXO1, FXR1, FZD3, FZD5, GADD45B, GALNT2, GALNT3, GAS1, GATA5, GATA6, GBP2, GBP3, GBP5, GCNA, GEM, GFM2, GFPT1, GFPT2, GHR, GIGYF2, GIMAP8, GKAP1, GLCE, GLIPR1, GLRB, GLUL, GNA15, GNAL, GNAS, GOLT1B, GPALPP1, GPATCH2, GPBP1, GPHRA, GPN1, GPN2, GPR180, GPRASP2, GPRASP3, GRHL1, GRK3, GTF3C3, GUCA1B, H2AC17, H3-3B, HACD3, HAS3, HBA1, HBA2, HBEGF, HBP1, HBS1L, HCAR3, HCN2, HECA, HERC4, HERPUD1, HEXA, HEY1, HIBCH, HIKESHI, HLA-DQA1, HM13, HMCES, HMGA2, HNRNPH2, HOXA5, HPS3, HSBP1, HSP90AA1, HSP90AB1, HSP90B1, HSPA1A, HSPA1B, HSPA1L, HSPA4, HSPA4L, HSPA5, HSPA6, HSPA9, HSPB1, HSPD1, HSPE1, HSPH1, HYPK, IARS1, ID3, IER5, IL10RA, IL12RB2, IL16, IL1B, IL2RB, ING1, ING3, INSR, IRAK2, ITGA2, ITGB8, ITSN2, JAG1, JMJD6, JMY, JUN, KANK1, KANSL1, KBTBD8, KCNG1, KCNJ15, KDM1A, KDM2A, KDM4C, KHDRBS1, KHDRBS3, KIF1B, KLF2, KLHL24, KLHL25, KLHL26, KLHL28, KLHL6, KMT2E, KPNA5, KRT34, KSR1, LACTB, LAMA5, LAP3, LARP4, LARP6, LATS2, LDLR, LEAP2, LPL, LRATD2, LRIF1, LRRC39, LRRC73, LRRFIP1, LRRFIP2, MAB21L3, MACF1, MAFB, MAML2, MAP1LC3B, MAP2, MAP2K1, MAP3K8, MAPK14, MAPRE1, MARK3, MAST3, MATCAP2, MBOAT7, MBP, MCOLN3, ME1, MECP2, MED10, MED13, MED26, MED6, MERTK, METTL21A, METTL3, MEX3B, MFAP3L, MGAT5, MIB1, MICA, MICAL3, MICB, MID1, MIDEAS, MINPP1, MKNK1, MLF1, MLKL, MOB3A, MOB4, MOCS2, MORC4, MORF4L2, MOSMO, MPPE1, MRC1, MRM3, MRPL18, MRPL47, MRPS6, MSANTD2, MSRB3, MSX1, MTERF1, MTF1, MTHFS, MTRF1, MTRF1L, MTUS1, MXD1, MYLIP, MYO5B, MYO6, N4BP2L2, NAA16, NARF, NBPF9, NDEL1, NDUFA10, NECAB2, NELFA, NFAT5, NFKBID, NFKBIZ, NGDN, NKAPD1, NKIRAS2, NKRF, NMNAT1, NOP58, NOTCH1, NPTX2, NR1D2, NR2C2, NR2F2, NR4A1, NR4A2, NRTN, NSMAF, NT5E, NUCB1, NUDC, NUDT4, NUDT9, NUFIP1, NUFIP2, NUPR1, NXF1, OFD1, OGA, OLIG2, OSBPL3, OSER1, OTUB2, OTUD1, OTULIN, OXTR, P4HA1, P4HA2, PACRGL, PACS1, PAPOLA, PAPOLG, PAPSS2, PAQR3, PAQR9, PARVG, PCBD1, PCDH11Y, PCGF3, PDCD6, PDE4D, PDE4DIP, PDK4, PELI1, PER2, PEX1, PFN2, PGAM5, PGAP1, PGCKA1, PGF, PHF8, PHLDA1, PHLDA2, PIAS2, PIK3C3, PKIG, PKNOX1, PLA2G4C, PLAC8L1, PLAG1, PLAUR, PLK2, PLK3, PLOD2, PLPPR5, PMAIP1, PMEPA1, PMP22, PMS1, PNLDC1, POLB, POLQ, PPIL4, PPL, PPM1D, PPM1E, PPM1K, PPME1, PPP1R15A, PPP1R18, PPP2R2A, PPP4R2, PPP4R3B, PRAME, PRDM6, PRKACB, PRKD2, PRKD3, PRNP, PRPF18, PRRG4, PRUNE1, PSMD10, PSME4, PTGER3, PTK2, PUS3, PWWP3B, PXDC1, QKI, QPCT, RAB3IP, RAE1, RAN, RAPGEF2, RASGRP1, RASL11B, RB1CC1, RBM23, RBM24, RBM33, RBM7, RBMX2, RBSN, RECQL, REEP5, RELB, RFPL2, RFPL3, RGMB, RGS16, RGS2, RHBDD2, RHOB, RHOH, RHOQ, RIPK2, RIT1, RND3, RNF150, RNF185, ROCK1, RP9, RPP14, RPS10, RPS2, RRAD, RSL1D1, RUNX3, RYBP, RYK, S100A10, SAMD4A, SAMD4B, SAMD8, SAR1A, SARAF, SASH1, SAT1, SBF2, SBNO2, SCG5, SCML1, SDE2, SEC23IP, SELENOI, SELENOK, SEMA4D, SEMA6D, SENP1, SERHL2, SERPINH1, SESN2, SESN3, SESTD1, SETD5, SFRP1, SGK1, SHROOM3, SIPA1L2, SIRT4, SKIL, SLAMF8, SLC16A14, SLC25A33, SLC25A53, SLC33A1, SLC35G1, SLC37A3, SLC39A14, SLC39A6, SLC4A1AP, SLC5A3, SLC66A2, SLC6A13, SLC7A1, SLU7, SMAD7, SMG8, SMIM7, SNAI1, SNAI2, SNAP23, SNAPC1, SND1, SNIP1, SNRNP27, SNRPB2, SNX24, SOCS3, SOCS6, SOD1, SOWAHC, SOX7, SP110, SPATA2, SPATS2L, SPR, SPTY2D1, SQSTM1, SRC, SRPK2, SRXN1, SSBP2, ST13, STIP1, STK31, STK38L, STK4, STOX2, STPG1, STX6, SUCO, SUGT1, SULT1C2, SUPT4H1, SYF2, SYNM, TAF13, TAF7, TAF9B, TAGAP, TAGLN, TANC2, TARS1, TAX1BP1, TBPL1, TBX3, TCEAL9, TCP1, TEFM, TENT4B, TENT5C, TES, TEX30, TGFA, THBS1, TICAM1, TICAM2, TJAP1, TMED5, TMEM243, TMEM31, TMEM39A, TMEM47, TMEM51, TMEM79, TNFAIP3, TNFAIP6, TNFRSF10B, TNFRSF10C, TNFRSF10D, TNFSF14, TNRC6A, TOGARAM1, TOX4, TPD52, TRA2B, TRAM2, TREM1, TRIB2, TRIM26, TRIM58, TRIO, TSC1, TSEN15, TSHZ1, TSHZ3, TSPAN13, TSPYL2, TSPYL4, TTN, TUFT1, TUT1, TUT7, TXNL4B, TYW3, UBAP1, UBB, UBC, UBE2B, UBE2F, UBE2H, UBE2J2, UBE3B, UBR2, UBXN7, UCP3, UFL1, ULBP2, USP30, USP45, USP9Y, USPL1, VEGFA, VPREB3, VPS13D, VPS37D, VSTM1, WBP2, WDR20, WDR47, WIPF2, WTAP, XPNPEP3, YAF2, YAP1, YIPF1, YIPF4, YRDC, YTHDC1, ZBED1, ZBTB11, ZBTB2, ZBTB21, ZBTB38, ZBTB40, ZBTB43, ZC3H11A, ZC3H12A, ZC3HAV1, ZCCHC10, ZCCHC2, ZCCHC4, ZDHHC11, ZDHHC20, ZDHHC23, ZFAND2A, ZFX, ZFY, ZMYM5, ZNF10, ZNF106, ZNF124, ZNF200, ZNF222, ZNF24, ZNF267, ZNF277, ZNF280A, ZNF281, ZNF350, ZNF394, ZNF436, ZNF473, ZNF507, ZNF547, ZNF596, ZNF622, ZNF697, ZNF706, ZNF83

Column: 1471-2172-9-24-S2.xls-1476_upregulated-Gene_Symbol
Genes (816): ABAT, ABHD3, ABTB2, ACBD3, ACSL1, ACTRT3, ACVR2A, ADGRG6, ADM, ADNP2, ADORA2A, AFAP1, AHCTF1, AHSA1, AKAP12, ALAS1, ALDH1A2, ALDH8A1, ALDOC, ALK, ALKBH1, ANKH, ANKIB1, ANKRD11, ANKRD37, ANKS1A, ANO1, ANXA1, AP4B1, APBA3, APP, APTX, ARF1, ARG2, ARHGAP15, ARHGAP21, ARHGAP24, ARHGAP42, ARHGAP5, ARHGEF7, ARK2N, ARPC5L, ARRDC3, ARX, ASCC3, ASGR2, ATF3, ATF7IP2, ATG5, ATOSA, ATP11A, ATP1B3, ATP2C1, ATP9A, B3GNT5, BABAM2, BAG2, BAG3, BAMBI, BAZ2A, BCAS2, BCL10, BCL2A1, BEND3, BEND4, BEX4, BMS1, BNIP1, BNIP3L, BRAP, BRF2, BRWD3, BSDC1, BST2, BTG1, BTG3, C17orf67, C1orf52, C1orf56, C2orf42, CABIN1, CACNA1G, CACYBP, CAMTA1, CAP2, CAPN1, CAPRIN2, CARS1, CASP1, CASP4, CASP5, CASP7, CBX4, CCAR2, CCDC117, CCDC127, CCDC50, CCDC59, CCDC88C, CCL20, CCL4, CCT2, CCT5, CCT6A, CCT8, CD300LB, CD53, CD6, CDC37, CDC42EP3, CDC42EP4, CDK13, CDK3, CDKL3, CDKN1C, CDR2L, CDS1, CENPQ, CEP120, CEP126, CFAP53, CGAS, CHORDC1, CHRNA5, CIDEC, CILK1, CKS2, CLEC2B, CLGN, CLIC2, CLK1, CLN8, CLU, CMYA5, CNDP2, CNPY2, CNR1, COG3, COL1A1, COL26A1, COL2A1, COL4A4, COL9A2, COPA, COPB2, COPS7B, COPS8, CPEB4, CRISPLD2, CRTAM, CRYAB, CSNK1A1, CSNK1D, CSNK2A2, CSRNP2, CSRP2, CTH, CTNNAL1, CUX1, CWC25, CWF19L2, CXADR, CXCL6, CXCL8, CYLD, CYP39A1, DAAM1, DAPK1, DBP, DCLRE1B, DCP1A, DCUN1D2, DDIT4, DDX3Y, DEDD2, DGKE, DHDH, DHX29, DHX57, DIRAS1, DISC1, DIXDC1, DLC1, DLL1, DLX2, DMXL1, DNAJA1, DNAJA4, DNAJB1, DNAJB4, DNAJB6, DNAJB9, DNAJC3, DNAJC7, DNHD1, DNMT3B, DNTTIP2, DOK2, DOP1B, DPYS, DUSP1, DUSP10, DUSP4, DUSP5, DUSP8, EAF1, EFEMP1, EFNB2, EIF1, EIF1AY, EIF2S2, EIF5, ELOVL5, ELP4, EML5, EN2, EPB41L2, EPCAM, EPG5, ERAP2, ERICH3, ERO1B, ERRFI1, ESS2, FAM110B, FAM13A, FAM199X, FAR2, FBLN5, FBXL14, FBXO28, FBXO32, FCMR, FGFR1, FICD, FIP1L1, FKBP4, FLT1, FMR1, FMR1NB, FNDC1, FOSB, FOXF1, FOXF2, FOXO1, FXR1, FZD3, FZD5, GADD45B, GALNT2, GALNT3, GAS1, GATA5, GATA6, GBP2, GBP3, GBP5, GCNA, GEM, GFM2, GFPT1, GFPT2, GHR, GIGYF2, GIMAP8, GKAP1, GLCE, GLIPR1, GLRB, GLUL, GNA15, GNAL, GNAS, GOLT1B, GPALPP1, GPATCH2, GPBP1, GPHRA, GPN1, GPN2, GPR180, GPRASP2, GPRASP3, GRHL1, GRK3, GTF3C3, GUCA1B, H2AC17, H3-3B, HACD3, HAS3, HBA1, HBA2, HBEGF, HBP1, HBS1L, HCAR3, HCN2, HECA, HERC4, HERPUD1, HEXA, HEY1, HIBCH, HIKESHI, HM13, HMCES, HMGA2, HNRNPH2, HOXA5, HPS3, HSBP1, HSP90AA1, HSP90AB1, HSP90B1, HSPA1A, HSPA1B, HSPA1L, HSPA4, HSPA4L, HSPA5, HSPA6, HSPA9, HSPD1, HSPE1, HSPH1, HYPK, IARS1, ID3, IER5, IL10RA, IL12RB2, IL16, IL1B, IL2RB, ING1, ING3, INSR, IRAK2, ITGA2, ITGB8, ITSN2, JAG1, JMJD6, JMY, JUN, KANK1, KANSL1, KBTBD8, KCNG1, KCNJ15, KDM1A, KDM2A, KDM4C, KHDRBS1, KHDRBS3, KIF1B, KLF2, KLHL24, KLHL25, KLHL26, KLHL28, KLHL6, KMT2E, KPNA5, KRT34, KSR1, LACTB, LAMA5, LAP3, LARP4, LARP6, LATS2, LDLR, LEAP2, LPL, LRATD2, LRIF1, LRRC39, LRRC73, LRRFIP1, LRRFIP2, MAB21L3, MACF1, MAFB, MAML2, MAP1LC3B, MAP2, MAP2K1, MAP3K8, MAPK14, MAPRE1, MARK3, MAST3, MATCAP2, MBOAT7, MBP, MCOLN3, ME1, MECP2, MED10, MED13, MED26, MED6, MERTK, METTL21A, METTL3, MEX3B, MFAP3L, MGAT5, MIB1, MICAL3, MICB, MID1, MIDEAS, MINPP1, MKNK1, MLF1, MLKL, MOB3A, MOB4, MOCS2, MORC4, MORF4L2, MOSMO, MPPE1, MRM3, MRPL18, MRPL47, MRPS6, MSANTD2, MSRB3, MSX1, MTERF1, MTF1, MTHFS, MTRF1, MTUS1, MXD1, MYLIP, MYO5B, MYO6, N4BP2L2, NAA16, NARF, NBPF9, NDEL1, NDUFA10, NECAB2, NELFA, NFAT5, NFKBID, NFKBIZ, NGDN, NKAPD1, NKIRAS2, NKRF, NMNAT1, NOP58, NOTCH1, NPTX2, NR1D2, NR2C2, NR2F2, NR4A1, NR4A2, NRTN, NSMAF, NT5E, NUCB1, NUDC, NUDT4, NUDT9, NUFIP1, NUFIP2, NUPR1, NXF1, OFD1, OGA, OLIG2, OSBPL3, OSER1, OTUB2, OTUD1, OTULIN, OXTR, P4HA1, P4HA2, PACRGL, PACS1, PAPOLA, PAPOLG, PAPSS2, PAQR3, PAQR9, PARVG, PCBD1, PCDH11Y, PCGF3, PDCD6, PDE4D, PDE4DIP, PDK4, PELI1, PER2, PEX1, PFN2, PGAM5, PGAP1, PGCKA1, PGF, PHF8, PHLDA1, PHLDA2, PIAS2, PIK3C3, PKIG, PKNOX1, PLA2G4C, PLAC8L1, PLAG1, PLAUR, PLK2, PLK3, PLOD2, PLPPR5, PMAIP1, PMEPA1, PMP22, PMS1, PNLDC1, POLB, POLQ, PPIL4, PPL, PPM1D, PPM1E, PPM1K, PPME1, PPP1R15A, PPP1R18, PPP2R2A, PPP4R2, PPP4R3B, PRAME, PRDM6, PRKACB, PRKD2, PRKD3, PRNP, PRPF18, PRRG4, PRUNE1, PSMD10, PSME4, PTGER3, PTK2, PUS3, PWWP3B, PXDC1, QKI, QPCT, RAB3IP, RAE1, RAN, RAPGEF2, RASGRP1, RASL11B, RB1CC1, RBM23, RBM24, RBM33, RBM7, RBMX2, RBSN, RECQL, REEP5, RELB, RFPL2, RFPL3, RGMB, RGS16, RGS2, RHBDD2, RHOB, RHOH, RHOQ, RIPK2, RIT1, RND3, RNF150, RNF185, ROCK1, RPP14, RPS10, RPS2, RRAD, RSL1D1, RUNX3, RYBP, RYK, S100A10, SAMD4A, SAMD4B, SAMD8, SAR1A, SARAF, SASH1, SAT1, SBF2, SBNO2, SCG5, SCML1, SDE2, SEC23IP, SELENOI, SELENOK, SEMA4D, SEMA6D, SENP1, SERHL2, SERPINH1, SESN2, SESN3, SESTD1, SETD5, SFRP1, SGK1, SHROOM3, SIPA1L2, SIRT4, SKIL, SLAMF8, SLC16A14, SLC25A33, SLC25A53, SLC33A1, SLC35G1, SLC37A3, SLC39A14, SLC39A6, SLC4A1AP, SLC5A3, SLC66A2, SLC6A13, SLC7A1, SLU7, SMAD7, SMG8, SMIM7, SNAI1, SNAI2, SNAP23, SNAPC1, SND1, SNIP1, SNRNP27, SNRPB2, SNX24, SOCS3, SOCS6, SOD1, SOWAHC, SOX7, SP110, SPATA2, SPATS2L, SPR, SPTY2D1, SQSTM1, SRC, SRPK2, SRXN1, SSBP2, ST13, STIP1, STK31, STK38L, STK4, STOX2, STPG1, STX6, SUCO, SUGT1, SULT1C2, SUPT4H1, SYF2, SYNM, TAF7, TAF9B, TAGAP, TAGLN, TANC2, TARS1, TAX1BP1, TBPL1, TBX3, TCEAL9, TCP1, TEFM, TENT4B, TENT5C, TES, TEX30, TGFA, THBS1, TICAM1, TICAM2, TJAP1, TMED5, TMEM243, TMEM31, TMEM39A, TMEM47, TMEM51, TMEM79, TNFAIP3, TNFAIP6, TNFRSF10B, TNFRSF10D, TNFSF14, TNRC6A, TOGARAM1, TOX4, TPD52, TRA2B, TRAM2, TREM1, TRIB2, TRIM26, TRIM58, TRIO, TSC1, TSEN15, TSHZ1, TSHZ3, TSPAN13, TSPYL2, TSPYL4, TTN, TUFT1, TUT1, TUT7, TXNL4B, TYW3, UBAP1, UBC, UBE2B, UBE2F, UBE2H, UBE2J2, UBE3B, UBR2, UBXN7, UCP3, UFL1, ULBP2, USP30, USP45, USP9Y, USPL1, VEGFA, VPREB3, VPS37D, VSTM1, WBP2, WDR20, WDR47, WIPF2, WTAP, XPNPEP3, YAF2, YAP1, YIPF4, YRDC, YTHDC1, ZBED1, ZBTB11, ZBTB2, ZBTB21, ZBTB38, ZBTB40, ZBTB43, ZC3H11A, ZC3H12A, ZC3HAV1, ZCCHC10, ZCCHC2, ZCCHC4, ZDHHC11, ZDHHC20, ZDHHC23, ZFAND2A, ZFY, ZMYM5, ZNF10, ZNF106, ZNF124, ZNF200, ZNF222, ZNF24, ZNF267, ZNF277, ZNF280A, ZNF281, ZNF350, ZNF394, ZNF436, ZNF473, ZNF507, ZNF547, ZNF596, ZNF622, ZNF697, ZNF706, ZNF83

Column: 1471-2172-9-24-S2.xls-1445_downregulated-Common_Name
Genes (881): AAK1, ABCC10, ABCF3, ABHD6, ACOT2, ACP2, ACSBG2, ADAM10, ADCY1, ADCY9, ADGRL2, ADGRL3, ADRB2, AFF1, AFF3, AGO1, AGO2, AGPAT3, AGPAT5, AGRN, AIG1, AK2, AKAP1, AKAP11, AKAP13, AKAP7, AKIRIN2, AKTIP, ALCAM, ALDH1B1, ALKBH2, AMD1, AMMECR1, AMOTL1, ANAPC5, ANAPC7, ANKFY1, ANKLE1, ANKRD11, ANKRD44, ANKRD45, ANKRD50, ANKRD55, ANKRD9, AP3M2, APOL1, APPL1, ARF3, ARHGAP11A, ARHGAP19, ARHGAP25, ARHGAP26, ARHGAP35, ARHGEF10, ARID1A, ARID2, ARL11, ARL17A, ARMCX4, ARMCX5, ARRB1, ASTE1, ATF5, ATG10, ATP11C, ATXN1, B3GALNT2, B3GALT6, BAHCC1, BARD1, BBS10, BCKDHB, BCL11A, BCL2, BCL2L2, BCOR, BDP1, BHLHE22, BICD1, BLOC1S4, BMP8B, BOLA1, BRD3, BRI3BP, BTBD7, BTD, C11orf71, C14orf119, C1GALT1C1, C5orf24, C6orf47, C6orf62, CACNA2D3, CAD, CAMKK2, CAMSAP2, CAPN15, CARD8, CARNMT1, CASD1, CAT, CBFA2T3, CBR4, CBX3, CBX7, CC2D1B, CCDC12, CCDC32, CCNE2, CCP110, CCR1, CCR2, CD300LF, CD38, CD58, CD93, CDAN1, CDC50A, CDIN1, CDK19, CDK6, CDYL, CEBPA, CEBPD, CELF2, CENPB, CENPC, CENPL, CEP192, CEP63, CHAMP1, CHD9, CHMP6, CHST12, CHSY1, CIRBP, CITED2, CITED4, CLCC1, CLDN23, CLEC16A, CLTCL1, CMTM4, CNTRL, COA7, COMMD10, COMMD5, COQ2, CORO2A, CPM, CPT2, CREBZF, CSTF1, CSTF2T, CTBP2, CTDSPL, CTDSPL2, CTPS1, CTSC, CUL1, CUTC, CUX1, CX3CR1, CXCR2, CXXC5, CYBC1, DCAF12L1, DCAF8, DCANP1, DCLRE1C, DCP2, DCUN1D4, DDHD2, DDX11, DDX28, DDX47, DDX5, DDX56, DEGS1, DENND10, DENND4A, DENND6A, DEXI, DFFB, DGAT2, DGCR2, DGKG, DHFR2, DHRS9, DICER1, DIDO1, DNAAF2, DNAAF5, DND1, DOCK8, DOK3, DOLK, DPH6, DPP7, DPY19L1, DTWD1, DUSP6, DZIP1L, EDEM1, EEA1, EEF2K, EFHC1, EHBP1, EHD4, EHMT1, EID1, EID2, EIF1AX, ELF1, ELF2, ELK4, EMB, EMG1, EMILIN2, ENDOD1, ENG, ENOSF1, EPHB1, EPM2AIP1, ERLIN1, ERLIN2, ETV6, EVL, EXO5, EXOSC6, EXTL2, F8A1, FAABTP, FAHD1, FAM163A, FAM219B, FAM78A, FAM78B, FANCA, FANCF, FANCL, FARSB, FASTKD2, FBXL19, FBXL4, FBXL5, FBXO22, FEZ2, FIGNL1, FLVCR1, FNBP1, FOSL2, FOXK1, FOXK2, FOXN3, FOXP1, FOXP2, FRAT1, FRAT2, FUCA1, FUNDC2, FUT4, FUT8, FYCO1, GALC, GALNT7, GART, GATD1, GEMIN4, GEMIN5, GEMIN7, GFI1, GFRA1, GGCT, GIMAP2, GIMAP6, GLMN, GLT8D1, GLUD1, GLUD2, GNAQ, GNB5, GPATCH4, GPR63, GRIN2D, GRK3, GSE1, GSPT1, GSPT2, GTF2E1, GTF3C2, GTPBP2, GYG2, H1-10, HACL2, HAPSTR1, HDAC4, HDHD3, HEMK2, HENMT1, HILPDA, HIPK2, HIPK3, HK2, HNRNPA1, HNRNPDL, HOXA13, HOXA7, HP, HPDL, HSD17B1, HSF2, HYLS1, IFFO1, IFI16, IFT80, IKZF1, IL4R, IL6R, IMMT, IMP3, INPP5A, INPP5D, INTS5, INTS6L, INTS9, IQSEC1, IRF2, IRF2BP2, IRF5, ISCA2, ITFG1, ITGA4, ITPR1, IVD, JADE1, JAK2, JCAD, JMJD1C, JMJD4, JPT2, JRK, KATNBL1, KCNE3, KCNMB1, KCNN2, KCTD12, KCTD20, KCTD3, KDM2B, KEAP1, KHDC1, KHNYN, KIAA1586, KIAA1958, KIF23, KIFBP, KLF13, KLHL22, KLHL23, KRTAP4-7, L3HYPDH, L3MBTL2, LACTB2, LAIR1, LCMT2, LDLRAP1, LEO1, LEPR, LIMD1, LIPT1, LMBR1, LMO2, LNPEP, LPCAT1, LRCH3, LRFN4, LRRC14, LRRC34, LRRC58, LRRC8C, LSM10, LTB4R, LYST, MACROH2A1, MAEA, MAN1C1, MAP3K6, MAPK6, MAPK7, MARS2, MAT2A, MAVS, MBNL1, MDH1, MDN1, MED11, MED13L, MED7, MEF2C, MEF2D, MEPCE, METTL18, METTL21A, METTL8, MGAT2, MGST1, MLH3, MLXIP, MMACHC, MOGS, MPEG1, MPHOSPH9, MRPL14, MRPL17, MRPL50, MRPS16, MRPS25, MRTFA, MRTFB, MSH6, MSRB1, MTCH2, MTERF2, MTERF4, MTM1, MTPAP, MTR, MVB12B, MYB, MYC, N4BP2L2, NABP1, NAGK, NANP, NAP1L4, NAPEPLD, NARS2, NASP, NCALD, NCOA5, NDUFC1, NF1, NFATC1, NFATC2IP, NFE2, NFE2L2, NFIC, NFYA, NIF3L1, NIN, NIT1, NLK, NLRC3, NLRC5, NLRP3, NOL6, NOP16, NOP9, NPAT, NREP, NRF1, NRROS, NSF, NSUN4, NT5C3A, NUDT12, NUDT6, NUP210, NUP35, NUP85, NXPE3, NXT1, ODC1, OGT, OPA3, ORAI3, ORMDL1, OSBPL1A, OSGEPL1, OTULINL, OXCT2, OXNAD1, P2RY2, P2RY6, P2RY8, PAGR1, PAK2, PALB2, PALM2AKAP2, PANK4, PAPLN, PARP9, PATZ1, PAXIP1, PCBD2, PCDH7, PCDHB6, PCID2, PCIF1, PCYOX1, PCYOX1L, PDE3B, PDE4DIP, PDE7A, PDF, PEX11B, PEX14, PFAS, PGBD2, PGPEP1, PGRMC2, PHACTR3, PHF10, PHF20L1, PHLPP1, PHOSPHO2, PHTF1, PIGM, PIGU, PIGW, PIK3CG, PIP4K2B, PITPNB, PKD2, PLAU, PLCXD1, PLD1, PLEKHO1, PLPP6, PM20D2, PMPCA, POGK, POLA2, POLD3, POLE2, POLH, POLI, POLR1A, POLR1B, POLR1C, POLR1E, PON2, PPAN, PPCDC, PPIA, PPM1F, PPP1R15B, PPRC1, PRKAA1, PRKCA, PRKCD, PRKCQ, PRKX, PRMT2IP, PRMT6, PRORP, PRP4K, PSD4, PSKH1, PTEN, PTGR3, PTPRN2, PUDP, PWP2, PWWP2A, PYCR3, PYGL, PYM1, QSER1, QTGAL, RAB11FIP2, RAB40C, RAB7B, RABEP1, RABEP2, RABIF, RAD17, RASSF2, RBFOX2, RBM15B, RBM4B, RBPJ, RCAN1, RCL1, RCN2, RCOR1, RDH14, RET, RFT1, RHBDD1, RHNO1, RIC1, RIC8B, RIOX1, RIPK3, RMI1, RNASE2, RNASEH2B, RNASET2, RNF19A, RNF24, RNF26, RNF34, RNF43, RO60, RPL37A, RPP25, RPS6KA2, RRAGA, RREB1, RRM2, RSRP1, RSU1, RTN4IP1, RTP4, RUNDC1, RUNX1, RUNX2, RXFP1, RXRA, RXRB, SAC3D1, SACS, SAMD13, SAMD9, SAMD9L, SAMHD1, SCAMP4, SCFD2, SCO2, SCOC, SDK1, SELPLG, SENP6, SEPHS1, SEPHS2, SEPSECS, SERPINB2, SERTAD3, SETMAR, SFXN1, SH3BP2, SIRAL1, SIRPB1, SLA, SLC15A2, SLC16A1, SLC16A3, SLC16A4, SLC19A1, SLC1A5, SLC22A16, SLC25A16, SLC25A19, SLC25A32, SLC25A37, SLC25A51, SLC26A2, SLC27A3, SLC2A9, SLC35A5, SLC35E2B, SLC35G2, SLC39A10, SLC45A4, SLC61A1, SLC66A1, SLC8A1, SLC9A6, SLCO3A1, SLF2, SLITRK5, SMAD3, SMG1, SMIM12, SMIM8, SMN1, SMYD3, SNAP47, SNRNP35, SNX12, SNX20, SON, SP1, SPAST, SPECC1, SPIDR, SPRTN, SPTLC2, SRGAP2, SRSF1, SRSF10, SRSF2, SS18L1, SSBP4, SSX2IP, ST3GAL3, ST8SIA4, STAT1, STEAP3, SUOX, SUSD3, SUV39H1, SWSAP1, SYNCRIP, SZT2, TADA1, TAF15, TAF4, TAF5, TAOK2, TARS2, TASL, TASOR, TBC1D14, TBC1D24, TBC1D2B, TBC1D5, TBL1XR1, TCF12, TDP1, TEC, TEFM, TERF2, TESMIN, TFB1M, TFEC, TFRC, TGFBR1, TGM4, TGOLN2, THBD, THEMIS2, TIGD2, TIGD5, TIMM10B, TIMM29, TIMM8A, TIPE2, TLR2, TM7SF3, TMEM121B, TMEM131L, TMEM138, TMEM165, TMEM168, TMEM185B, TMEM187, TMEM248, TMEM259, TMEM60, TNFRSF1B, TNFSF10, TNRC6B, TNS3, TOMM40L, TOR1A, TOR1AIP1, TOR1AIP2, TRAK1, TREX1, TRHDE, TRIM13, TRIM14, TRIM21, TRIM32, TRIM45, TRIM59, TRMT10C, TSEN2, TSPYL5, TTC14, TTC7A, TTLL3, TTLL4, TUBB3, TUBB4B, TUBB6, TUBGCP3, TUBGCP5, TUG1, TYMS, TYW2, UBASH3B, UBE2Q2, UBIAD1, UBL4A, UMPS, UNKL, URGCP, USF3, USP10, USP31, USP46, UTP23, VANGL1, VKORC1L1, VLDLR, VOPP1, VPS13C, VPS33B, WDFY2, WDR4, WDR5B, WDR6, WDR7, WDR89, WDR91, WIPF1, WNK1, XIAP, XYLT2, YAE1, YARS2, YBEY, ZBED4, ZBED5, ZBTB14, ZBTB26, ZBTB33, ZBTB44, ZBTB45, ZBTB47, ZBTB9, ZC3HAV1L, ZDHHC21, ZEB2, ZFP36L2, ZHX2, ZHX3, ZMYM1, ZNF114, ZNF133, ZNF189, ZNF217, ZNF226, ZNF250, ZNF26, ZNF260, ZNF264, ZNF284, ZNF285, ZNF296, ZNF346, ZNF438, ZNF443, ZNF451, ZNF512B, ZNF514, ZNF516, ZNF521, ZNF559, ZNF57, ZNF574, ZNF576, ZNF623, ZNF639, ZNF652, ZNF655, ZNF658, ZNF662, ZNF671, ZNF672, ZNF680, ZNF682, ZNF687, ZNF689, ZNF692, ZNF700, ZNF710, ZNF718, ZNF74, ZNF770, ZNF780B, ZNF789, ZNF84, ZNF93, ZNRF2, ZRANB3, ZSCAN5A

Column: 1471-2172-9-24-S2.xls-1445_downregulated-Gene_Symbol
Genes (868): AAK1, ABCC10, ABCF3, ABHD6, ACP2, ACSBG2, ADAM10, ADCY1, ADCY9, ADGRL2, ADGRL3, ADRB2, AFF1, AFF3, AGO1, AGO2, AGPAT5, AGRN, AIG1, AK2, AKAP1, AKAP11, AKAP13, AKAP7, AKIRIN2, AKTIP, ALCAM, ALDH1B1, ALKBH2, AMD1, AMMECR1, AMOTL1, ANAPC5, ANAPC7, ANKFY1, ANKLE1, ANKRD11, ANKRD44, ANKRD45, ANKRD50, ANKRD55, ANKRD9, AP3M2, APOL1, APPL1, ARF3, ARHGAP11A, ARHGAP19, ARHGAP25, ARHGAP26, ARHGAP35, ARHGEF10, ARID1A, ARID2, ARL11, ARL17A, ARMCX4, ARMCX5, ARRB1, ASTE1, ATF5, ATG10, ATP11C, ATXN1, B3GALNT2, B3GALT6, BAHCC1, BARD1, BBS10, BCKDHB, BCL11A, BCL2, BCL2L2, BCOR, BDP1, BHLHE22, BICD1, BLOC1S4, BMP8B, BOLA1, BRD3, BRI3BP, BTBD7, BTD, C11orf71, C14orf119, C1GALT1C1, C5orf24, C6orf47, C6orf62, CACNA2D3, CAMKK2, CAMSAP2, CAPN15, CARD8, CARNMT1, CASD1, CAT, CBFA2T3, CBR4, CBX3, CBX7, CC2D1B, CCDC12, CCDC32, CCNE2, CCP110, CCR1, CCR2, CD300LF, CD38, CD58, CD93, CDAN1, CDC50A, CDIN1, CDK19, CDK6, CDYL, CEBPA, CEBPD, CELF2, CENPB, CENPC, CENPL, CEP192, CEP63, CHAMP1, CHD9, CHMP6, CHST12, CHSY1, CIRBP, CITED2, CITED4, CLCC1, CLDN23, CLEC16A, CLTCL1, CMTM4, CNTRL, COA7, COMMD10, COMMD5, COQ2, CORO2A, CPM, CPT2, CREBZF, CSTF1, CSTF2T, CTBP2, CTDSPL, CTDSPL2, CTPS1, CTSC, CUL1, CUTC, CUX1, CX3CR1, CXCR2, CXXC5, CYBC1, DCAF12L1, DCAF8, DCANP1, DCLRE1C, DCP2, DCUN1D4, DDHD2, DDX28, DDX47, DDX5, DDX56, DEGS1, DENND10, DENND4A, DENND6A, DEXI, DFFB, DGAT2, DGCR2, DGKG, DHFR2, DHRS9, DICER1, DIDO1, DNAAF2, DNAAF5, DND1, DOCK8, DOK3, DOLK, DPH6, DPP7, DPY19L1, DTWD1, DUSP6, DZIP1L, EDEM1, EEA1, EEF2K, EFHC1, EHBP1, EHD4, EHMT1, EID1, EID2, EIF1AX, ELF1, ELF2, ELK4, EMB, EMG1, EMILIN2, ENDOD1, ENG, ENOSF1, EPHB1, EPM2AIP1, ERLIN1, ERLIN2, ETV6, EVL, EXO5, EXOSC6, EXTL2, F8A1, FAABTP, FAHD1, FAM163A, FAM219B, FAM78A, FAM78B, FANCA, FANCF, FANCL, FARSB, FASTKD2, FBXL19, FBXL4, FBXL5, FBXO22, FEZ2, FIGNL1, FLVCR1, FNBP1, FOSL2, FOXK1, FOXK2, FOXN3, FOXP1, FOXP2, FRAT1, FRAT2, FUCA1, FUNDC2, FUT4, FUT8, FYCO1, GALC, GALNT7, GART, GATD1, GEMIN4, GEMIN5, GEMIN7, GFI1, GGCT, GIMAP2, GIMAP6, GLMN, GLT8D1, GLUD1, GLUD2, GNAQ, GNB5, GPATCH4, GPR63, GRIN2D, GRK3, GSE1, GSPT1, GSPT2, GTF2E1, GTF3C2, GTPBP2, GYG2, H1-10, HACL2, HAPSTR1, HDAC4, HDHD3, HEMK2, HENMT1, HILPDA, HIPK2, HIPK3, HK2, HNRNPDL, HOXA13, HOXA7, HP, HPDL, HSD17B1, HSF2, HYLS1, IFFO1, IFI16, IFT80, IKZF1, IL4R, IL6R, IMMT, IMP3, INPP5A, INPP5D, INTS5, INTS6L, INTS9, IQSEC1, IRF2, IRF2BP2, IRF5, ISCA2, ITFG1, ITGA4, ITPR1, IVD, JADE1, JAK2, JCAD, JMJD1C, JMJD4, JPT2, JRK, KATNBL1, KCNE3, KCNMB1, KCNN2, KCTD12, KCTD20, KCTD3, KDM2B, KEAP1, KHDC1, KHNYN, KIAA1586, KIAA1958, KIF23, KIFBP, KLF13, KLHL22, KLHL23, KRTAP4-7, L3HYPDH, L3MBTL2, LACTB2, LAIR1, LCMT2, LDLRAP1, LEO1, LEPR, LIMD1, LIPT1, LMBR1, LMO2, LNPEP, LPCAT1, LRCH3, LRFN4, LRRC14, LRRC34, LRRC58, LRRC8C, LSM10, LTB4R, LYST, MACROH2A1, MAEA, MAN1C1, MAP3K6, MAPK6, MAPK7, MARS2, MAT2A, MAVS, MBNL1, MDH1, MDN1, MED11, MED13L, MED7, MEF2C, MEF2D, MEPCE, METTL18, METTL21A, METTL8, MGAT2, MGST1, MLH3, MLXIP, MMACHC, MOGS, MPEG1, MPHOSPH9, MRPL14, MRPL17, MRPL50, MRPS16, MRPS25, MRTFA, MRTFB, MSH6, MSRB1, MTCH2, MTERF2, MTERF4, MTM1, MTPAP, MTR, MVB12B, MYB, MYC, N4BP2L2, NABP1, NAGK, NANP, NAP1L4, NAPEPLD, NARS2, NASP, NCALD, NCOA5, NDUFC1, NF1, NFATC1, NFATC2IP, NFE2, NFE2L2, NFIC, NFYA, NIF3L1, NIN, NIT1, NLK, NLRC3, NLRC5, NLRP3, NOL6, NOP16, NOP9, NPAT, NREP, NRF1, NRROS, NSF, NSUN4, NT5C3A, NUDT12, NUDT6, NUP210, NUP35, NUP85, NXPE3, NXT1, ODC1, OGT, OPA3, ORAI3, ORMDL1, OSBPL1A, OSGEPL1, OTULINL, OXCT2, OXNAD1, P2RY2, P2RY6, P2RY8, PAGR1, PAK2, PALB2, PANK4, PAPLN, PARP9, PATZ1, PAXIP1, PCBD2, PCDH7, PCDHB6, PCID2, PCIF1, PCYOX1, PCYOX1L, PDE3B, PDE4DIP, PDE7A, PEX11B, PEX14, PFAS, PGBD2, PGPEP1, PGRMC2, PHACTR3, PHF10, PHF20L1, PHLPP1, PHOSPHO2, PHTF1, PIGM, PIGU, PIGW, PIK3CG, PIP4K2B, PITPNB, PKD2, PLAU, PLCXD1, PLD1, PLEKHO1, PLPP6, PM20D2, PMPCA, POGK, POLA2, POLD3, POLE2, POLH, POLI, POLR1A, POLR1B, POLR1C, POLR1E, PON2, PPAN, PPCDC, PPIA, PPM1F, PPP1R15B, PPRC1, PRKAA1, PRKCA, PRKCD, PRKCQ, PRKX, PRMT2IP, PRMT6, PRORP, PRP4K, PSD4, PSKH1, PTEN, PTGR3, PTPRN2, PUDP, PWP2, PWWP2A, PYCR3, PYGL, PYM1, QSER1, QTGAL, RAB11FIP2, RAB40C, RAB7B, RABEP1, RABIF, RAD17, RASSF2, RBFOX2, RBM15B, RBM4B, RBPJ, RCAN1, RCL1, RCN2, RCOR1, RDH14, RET, RFT1, RHBDD1, RHNO1, RIC1, RIC8B, RIOX1, RIPK3, RMI1, RNASE2, RNASEH2B, RNASET2, RNF19A, RNF24, RNF26, RNF34, RNF43, RO60, RPL37A, RPP25, RPS6KA2, RRAGA, RREB1, RRM2, RSRP1, RSU1, RTN4IP1, RTP4, RUNDC1, RUNX1, RUNX2, RXFP1, RXRA, RXRB, SAC3D1, SACS, SAMD13, SAMD9, SAMD9L, SAMHD1, SCAMP4, SCFD2, SCO2, SCOC, SDK1, SELPLG, SENP6, SEPHS1, SEPHS2, SEPSECS, SERPINB2, SERTAD3, SETMAR, SFXN1, SH3BP2, SIRAL1, SIRPB1, SLA, SLC15A2, SLC16A1, SLC16A3, SLC16A4, SLC19A1, SLC1A5, SLC22A16, SLC25A16, SLC25A19, SLC25A32, SLC25A37, SLC25A51, SLC26A2, SLC27A3, SLC2A9, SLC35A5, SLC35E2B, SLC35G2, SLC39A10, SLC45A4, SLC61A1, SLC66A1, SLC8A1, SLC9A6, SLCO3A1, SLF2, SLITRK5, SMAD3, SMIM12, SMIM8, SMN1, SMYD3, SNAP47, SNRNP35, SNX12, SNX20, SON, SP1, SPAST, SPECC1, SPIDR, SPRTN, SPTLC2, SRGAP2, SRSF1, SRSF2, SS18L1, SSBP4, SSX2IP, ST3GAL3, ST8SIA4, STAT1, STEAP3, SUOX, SUSD3, SUV39H1, SWSAP1, SYNCRIP, SZT2, TADA1, TAF15, TAF4, TAF5, TAOK2, TARS2, TASL, TASOR, TBC1D14, TBC1D24, TBC1D2B, TBC1D5, TBL1XR1, TCF12, TDP1, TEC, TEFM, TERF2, TESMIN, TFB1M, TFEC, TFRC, TGFBR1, TGM4, TGOLN2, THBD, THEMIS2, TIGD2, TIGD5, TIMM10B, TIMM29, TIMM8A, TIPE2, TLR2, TM7SF3, TMEM121B, TMEM131L, TMEM138, TMEM165, TMEM168, TMEM185B, TMEM187, TMEM248, TMEM259, TMEM60, TNFRSF1B, TNFSF10, TNRC6B, TNS3, TOMM40L, TOR1A, TOR1AIP1, TOR1AIP2, TRAK1, TREX1, TRHDE, TRIM13, TRIM14, TRIM32, TRIM45, TRIM59, TRMT10C, TSEN2, TSPYL5, TTC14, TTC7A, TTLL3, TTLL4, TUBB3, TUBB4B, TUBB6, TUBGCP3, TUBGCP5, TUG1, TYMS, TYW2, UBASH3B, UBE2Q2, UBIAD1, UBL4A, UMPS, UNKL, URGCP, USF3, USP10, USP31, USP46, UTP23, VANGL1, VKORC1L1, VLDLR, VOPP1, VPS13C, VPS33B, WDFY2, WDR4, WDR5B, WDR6, WDR7, WDR89, WDR91, WIPF1, WNK1, XIAP, XYLT2, YAE1, YARS2, YBEY, ZBED4, ZBED5, ZBTB14, ZBTB26, ZBTB33, ZBTB44, ZBTB45, ZBTB47, ZBTB9, ZC3HAV1L, ZDHHC21, ZEB2, ZFP36L2, ZHX2, ZHX3, ZMYM1, ZNF114, ZNF133, ZNF189, ZNF217, ZNF226, ZNF250, ZNF26, ZNF260, ZNF264, ZNF284, ZNF285, ZNF296, ZNF346, ZNF438, ZNF443, ZNF451, ZNF512B, ZNF514, ZNF516, ZNF521, ZNF559, ZNF57, ZNF574, ZNF576, ZNF623, ZNF639, ZNF652, ZNF655, ZNF658, ZNF662, ZNF671, ZNF672, ZNF680, ZNF682, ZNF687, ZNF689, ZNF692, ZNF700, ZNF710, ZNF718, ZNF74, ZNF770, ZNF789, ZNF84, ZNF93, ZNRF2, ZRANB3, ZSCAN5A
